Paper: PMC10958670
Gene lists read by software from the paper's tables and supplementary files (Rummagene). Names were converted to human gene symbols, whatever the organism studied; row order is not kept.

Column: CAC2-44--s001.xlsx-Table_S1-ID
Genes (5): ATP5PF, F2, F3, F5, F7

Column: CAC2-44--s001.xlsx-Table_S3-GeneName
Genes (26): APC, ATM, AXIN2, BARD1, BMPR1A, BRCA1, BRCA2, CDH1, CDK4, CHEK2, DICER1, MLH1, MSH2, MSH3, MSH6, MUTYH, NF1, PMS2, POLD1, POLE, PTEN, RAD51C, RAD51D, SMAD4, STK11, TP53

Column: CAC2-44--s001.xlsx-Table_S4-GeneName
Genes (15): AGXT2, ANAPC1, FTSJ3, GNA12, HIBCH, MAP2K3, MOK, POMT1, POMT2, SCIN, STK31, ULK1, UNC50, ZNF717, ZNF718

Column: CAC2-44--s001.xlsx-Table_S7-Gene_name
Genes (16): CCR1, CD83, CDA, CYP1B1, DEFA3, DUSP6, FES, HBA1, HBA2, HBB, NCF1, NFAM1, PIM3, S100A12, TNFAIP2, VCAN

Column: CAC2-44--s001.xlsx-Table_S8-Gene_name
Genes (5): CLHC1, CRIP2, MYZAP, SALL2, TRIM10

Column: CAC2-44--s001.xlsx-Table_S9-Gene_name
Genes (32): ANPEP, APOBEC3A, AZU1, CD33, CEACAM6, CFD, CKAP4, ELANE, FOSL2, FSTL3, HLA-DQB2, HP, IL1RN, JMJD6, LAP3, LILRA2, MAFF, MS4A6A, MYADM, NT5DC2, NT5DC4, PGLYRP1, PYCARD, QPCT, RNASE2, RPH3A, SAPCD2, SERTAD1, SLC15A3, SOCS3, TDRD9, TMEM150B
